Source: Rummagene, which extracts columns of genes from supplementary tables. Genes are given as human symbols even where the study used another organism, and not in the table's order.

Genes (6): IL5, IL17A, CRP, IL9, IL6, VEGFA
Column: MI2013-981984.nxml--Marker
Caption: and VEGF were significantly different, or showed trends for differences between the two groups (**Table 3**)  Utility of host markers detected in saliva in the diagnosis of TB diseaseIL-6CRPIL-9IL-5MIP-1βFractalkineIL-17VEGF

Paper: PMC3845251
